Gene lists read by software from the paper's tables and supplementary files (Rummagene). Names were converted to human gene symbols, whatever the organism studied; row order is not kept.

Genes (10): CXCL10, IL6, ICAM1, IL4, VEGFA, MMP8, CXCL12, IL10, IL2, MMP9
Column: nihpp-rs4284907v1.nxml-Table_1-Analyte

Paper: PMC11092837
